Paper: PMC9356713
Gene lists read by software from the paper's tables and supplementary files (Rummagene). Names were converted to human gene symbols, whatever the organism studied; row order is not kept.

Column: v1.xml-Table_3-Upregulated_Genes_GRS_vs_nonGRS
Genes (14): ZNF676 CPLX2 CELF4 HPCAL4 TCEAL6 ZNF99 F5 DRC1 IGFN1 CRABP1 ZNF98 FBXL16 SNCG SLC17A7

Column: v1.xml-Table_3-Unnamed_3
Genes (20): STC2 HILPDA MMP9 PLAU CA9 LOX H4C13 CXCL8 DNAH11 IGFBP2 LIF DES VEGFA SLC34A2 IGF2BP3 H2AC11 TREM1 ADM POSTN H2AC12

Column: v1.xml-Table_4-Upregulated_Genes_GRS_vs_iTLE
Genes (23): LTF H2AC16 HJURP MKI67 H3C2 GSC DTL ASPM H2AC17 H2AC13 KIFC1 PBK MYBL2 NDC80 TOP2A H3C12 KIF20A RRM2 H2BC17 H2AC14 H3C3 FCGBP NCAPG

Column: v1.xml-Table_4-Unnamed_3
Genes (22): PROKR2 BDNF SPATA31C1 CNGB1 HTR2A FOSB SERTM1 HAS1 TDRD9 DCAF12L2 MT1A NLGN4Y KCNV1 DES CARTPT RTBDN HTR3B CHAD KIF12 SLC17A6 TYRP1 ZCCHC12
